Paper: PMC9106650
Source: Rummagene, which extracts columns of genes from supplementary tables. Genes are given as human symbols even where the study used another organism, and not in the table's order.

Column: 41467_2022_30342_MOESM7_ESM.xlsx-top_subtype-specific_drugbank-Unnamed_0
Caption: ubiquitin21, s2 to k2 (associated with T cells and the immune response), s3 to k**4**  Supplementary Data 4
Genes (225): ACAD8 ACADSB ACAT1 ACE2 ACO2 ACP5 ADAM9 ADCY5 AFG3L2 AGT AIFM1 AK2 ALDH4A1 ALDH5A1 ALDH6A1 ALOX5AP AOC3 APRT ARG1 ARL5A ARPC4 ATIC ATOX1 ATP1A3 ATP6V1A ATP6V1C1 ATP6V1D AZU1 BCAT1 BCR BDH1 BPI BST1 BTK C1QA C1QB C1QC CA1 CACNB3 CAMK2A CAMK2B CAMK2G CAMP CAT CD163 CD33 CD3D CD3E CD3G CD4 CDA CDC42 CEACAM1 COX4I1 COX5B CP CPT2 CRAT CROT CSK CTPS1 CTSA CTSG CXCL1 CXCL10 CXCL12 CYBA CYBB DCN DDR1 DECR1 DLD ECHS1 ECI1 ECI2 EEF1A1 ELANE ELN ETFDH FABP7 FCER1G FCGR2A FCGR2B FCGR3A FCGR3B FGB FOS GALM GART GCDH GCH1 GGPS1 GLO1 GOT1 GOT2 GPX3 GRB2 GSN GSTK1 HADH HBA1 HDAC2 HDAC5 HIBADH HIBCH HK1 HLA-A HLA-B HMGCL HSPG2 IARS2 IGF2R IMMT INCENP ISG20 ITGAL ITGB2 ITPKA IVD KCNN4 KIF1A KIF2C KYNU LARS2 LCN2 LIG3 LTF MAN2A1 MAP2K1 MAP3K1 MAPK12 MAT2A MAT2B MCCC1 MCCC2 MDH1 MGAM MGAT1 MMP8 MMP9 MMUT MPO MYH11 NCF1 NCF2 NCF4 NCOA5 NDUFAB1 NEU1 NID1 NNT NSF OGDH OGFOD1 PADI4 PCCA PCCB PDE1A PDE1B PDGFD PDHB PGD PIK3CG PKLR PLA2G15 PLK1 PPIA PPP3CA PPT1 PRDX2 PRKCE PRSS8 PRTN3 PSMB4 PTPN1 PTPN6 RAP2A RBM14 RNASE3 RPL5 RPL8 RUNX2 RYR2 S100A12 S100A8 SDHA SEC14L4 SLC16A3 SLC25A10 SLC25A13 SLC25A20 SLC25A4 SLC25A5 SLC25A6 SLC29A1 SLC2A1 SLC7A5 SLCO3A1 SMARCA5 SNAP25 SPR SUCLG1 SUCLG2 SV2A SYN1 TCN2 TLR8 TNK2 TPI1 TPR TTK TUBA1A TUBA1B TUBA8 TUBB2B TUFM TXNRD2 TYMP UCK2 UQCRC1 UQCRC2 VAMP2 VDAC1 WARS1 YARS1

Column: 41467_2022_30342_MOESM7_ESM.xlsx-classify_TCGA-RPPA_dataset-Unnamed_1
Caption: ubiquitin21, s2 to k2 (associated with T cells and the immune response), s3 to k**4**  Supplementary Data 4
Genes (78): ADAR AKT1 AR ARID1A ASNS ATM BAK1 BAX BID BRAF BRD4 CDK1 CHEK1 CHEK2 COG3 COPS5 DIABLO DPP4 DVL3 EEF2 EGFR EIF4E EIF4G1 ERBB2 ERBB3 ERCC1 ERCC5 ETS1 FASN FOXO3 G6PD GAPDH HSPA1A IFI27 INPP4B IRS1 ITGA2 LCK MAP2K1 MAPK1 MAPK9 MRE11 MSH2 MSH6 MTOR MYH11 NF2 NRAS PARK7 PCNA PDCD4 PEA15 PECAM1 PRDX1 PREX1 PTEN RAB25 RAD50 RAF1 RBM15 SCD SERPINE1 SETD2 SMAD1 SMAD3 SMAD4 SRC SRSF1 STK11 SYK TFRC TIGAR TP53 TSC1 XRCC1 XRCC5 YAP1 YBX1

Column: 41467_2022_30342_MOESM7_ESM.xlsx-classify_TCGA-RPPA_dataset-Unnamed_2
Caption: ubiquitin21, s2 to k2 (associated with T cells and the immune response), s3 to k**4**  Supplementary Data 4
Genes (133): ABL1 ACACA ADAR AKT1 ANXA1 ANXA7 AR ARAF ARID1A ASNS ATM BAD BAK1 BAP1 BAX BCL2L1 BECN1 BID BRAF BRD4 CASP3 CASP7 CASP8 CAV1 CCNB1 CDH1 CDH3 CDK1 CDKN1B CHEK1 CHEK2 CLDN7 COG3 COL6A1 COPS5 CTNNB1 DIABLO DPP4 DVL3 EEF2 EGFR EIF4E EIF4EBP1 EIF4G1 ERBB2 ERBB3 ERCC1 ERCC5 ETS1 FASN FN1 FOXO3 G6PD GAPDH GSK3A HSPA4 IGF1R INPP4B IRS1 ITGA2 JUN KIT LCK MAP2K1 MAPK1 MAPK14 MAPK8 MAPK9 MET MRE11 MSH2 MSH6 MTOR MYH11 MYH9 NDRG1 NF2 NRAS PARK7 PARP1 PCNA PDCD4 PEA15 PECAM1 PIK3CA PIK3R1 PRDX1 PREX1 PRKAA1 PRKCA PRKCD PTEN PXN RAB11A RAB25 RAD50 RAF1 RB1 RBM15 RCC1 RELA RPL36A RPS6 RPS6KA1 RPTOR SCD SERPINE1 SETD2 SMAD1 SMAD3 SMAD4 SQSTM1 SRC SRSF1 STAT3 STAT5A STK11 STMN1 SYK TFRC TGM2 TIGAR TP53 TP53BP1 TSC1 TSC2 TUBA1B XRCC5 YAP1 YBX1 YWHAB YWHAE YWHAZ

Column: 41467_2022_30342_MOESM7_ESM.xlsx-classify_CCLE-mass_spec_dataset-Unnamed_3
Caption: ubiquitin21, s2 to k2 (associated with T cells and the immune response), s3 to k**4**  Supplementary Data 4
Genes (987): A2ML1 ABCE1 ABCF2 ABHD10 ABI3BP ABITRAM ACAD8 ACADSB ACAT1 ACE2 ACIN1 ACO2 ACP2 ACP5 ACSL6 ACTA2 ACTL8 ADAM8 ADAM9 ADCY5 ADGRE2 ADGRG1 ADIPOR1 ADNP ADPRS AFG3L2 AGT AIFM1 AK2 AK5 AKAP12 AKAP13 ALDH4A1 ALDH5A1 ALDH6A1 ALG3 ALOX5AP AMPH ANAPC10 ANAPC16 ANK3 ANKRD11 ANKRD39 ANKRD49 ANKS1A ANKS6 ANLN AP2A2 AP2M1 APBB1 APBB2 APOL3 APOO APRT ARF3 ARF5 ARFGEF2 ARFGEF3 ARHGAP15 ARHGAP30 ARHGAP35 ARHGAP45 ARHGAP9 ARHGEF1 ARHGEF6 ARL4C ARL5A ARPC4 ARV1 ASNSD1 ASPM ATG9A ATIC ATOX1 ATP1A3 ATP2B2 ATP5ME ATP5MF-PTCD1 ATP5MG ATP5PB ATP5PD ATP6V0D2 ATP6V1A ATP6V1C1 ATP6V1D ATP6V1E1 ATP6V1G2 ATP6V1H AUH AZU1 B3GNT3 BAIAP2L1 BAZ1A BCAT1 BCKDHA BCKDHB BCL2L12 BCL2L15 BCLAF1 BCR BDH1 BECN1 BGN BICDL2 BLOC1S5 BMP1 BPI BRCA2 BRCC3 BRD4 BRI3 BST1 BTK C19orf25 C1orf116 C1orf53 CA1 CACNB3 CADM3 CALCOCO2 CALD1 CAMK2B CAMK2G CAMKK1 CAMSAP2 CAPN15 CARHSP1 CASP4 CASP8 CAT CAVIN1 CAVIN2 CAVIN3 CCAR1 CCDC134 CCDC71L CCDC85C CCNB1 CCNB2 CD101 CD177 CD27 CD33 CD37 CD4 CD48 CD53 CD72 CDA CDC123 CDC20 CDC26 CDC42 CDC42BPA CDC5L CDCA2 CDCA7L CDCA8 CDH3 CDKN2A CEACAM1 CEACAM6 CEACAM7 CEBPB CELSR1 CEP290 CEP55 CEP89 CES3 CGAS CHD4 CHERP CHMP2A CHMP4A CHORDC1 CIC CLCN7 CLOCK CLSTN1 CLTA CLTC CNN1 CNRIP1 CNTNAP1 COL14A1 COL22A1 COL6A2 COLGALT2 COMMD3 COMMD8 COPS8 COQ9 CORO2A CORO7 COX4I1 COX5B CP CPNE2 CPSF6 CPT2 CR1 CRAT CRISP3 CRKL CROT CRYBG2 CSK CSRP1 CST1 CTC1 CTNNBIP1 CTPS1 CTSA CTSC CTSG CX3CL1 CXCL1 CXCL5 CYBA CYBB CYP4F3 CYTH4 DAAM2 DBT DCAF6 DCN DDR1 DDX17 DDX23 DDX39A DDX46 DECR1 DECR2 DEK DES DHRSX DHX9 DIAPH3 DLD DLG2 DMD DMWD DNAJA3 DNAJB2 DNAJC13 DNAJC6 DNLZ DNM1 DNPH1 DOCK2 DOCK8 DOCK9 DOP1A DPCD DPYSL2 DSG3 DTX2 DUOX1 DVL1 DYSF ECHDC2 ECHS1 ECI1 ECI2 ECM1 EEF1A1 EFEMP1 EFNA1 EFNB1 EFNB2 EFS EFTUD2 EHBP1 EHD2 EHD3 EHMT2 EIF1 EIF1AD EIF3D EIF5A2 ELANE ELMO3 ELN ELOF1 EMILIN2 EPN2 ERBIN ERCC6L ERRFI1 ETFA ETFB ETFDH EVI2B EVPL FABP7 FAF1 FAIM FAM117A FAM162A FAM168A FAM185A FAM89B FBLN5 FBXO42 FBXW11 FCER1G FCGBP FCGR2A FCGR2B FEM1A FEN1 FERMT2 FGB FH FHL1 FKBP15 FMO5 FNDC3A FOCAD FOS FOXC1 FOXO3 FZD1 GALC GALM GALNT12 GART GATA6 GATD3 GBA2 GBP3 GBP5 GBP6 GCA GCDH GCH1 GDA GGPS1 GID8 GIMAP2 GLO1 GLRX3 GLYCTK GMIP GMNN GNA15 GNAO1 GNAZ GNB5 GON7 GOT1 GOT2 GPATCH2 GPM6A GPX3 GRAMD1A GRB2 GSKIP GSN GSTK1 GTF3C4 GTPBP2 GTPBP4 GTPBP8 GYPA H2AC21 HADH HAUS2 HAUS3 HAUS6 HAUS8 HAVCR2 HBA1 HBG2 HCFC1 HDAC2 HDAC5 HEATR5A HEMK2 HGH1 HIBADH HIBCH HINT2 HIP1 HIVEP2 HK1 HK3 HLA-A HLA-B HLA-C HLA-DMA HLA-DMB HLA-E HMGCL HNRNPA1 HNRNPC HNRNPM HPS3 HPS6 HSDL2 HSPA12A HSPA12B HSPA1L HSPA6 HSPB6 HSPB7 HSPG2 HTRA3 HYPK IARS2 IBTK ICAM3 IFI30 IFT20 IGBP1 IGF2BP2 IGF2BP3 IGF2R IGFLR1 IGSF8 IK IKZF1 IL18 IL1RAP ILF3 ILK IMMT INCENP ING2 IRAK3 IRF1 IRF4 ISG20 ITGA11 ITGA7 ITGAL ITGAM ITGB2 ITGB8 ITIH4 ITIH5 ITPKA ITPKB IVD KANK2 KATNBL1 KCNN4 KDELR1 KDELR3 KDM1A KIAA0513 KIF14 KIF1A KIF26B KIF2C KLF5 KLHDC7A KLHL7 KYNU LAMA4 LAMB2 LAMC1 LAMP1 LAMTOR5 LARP4B LARS2 LCN2 LCP1 LCP2 LDAF1 LDAH LDB3 LETM1 LGMN LIG3 LILRB1 LILRB4 LIMD2 LIMS1 LIMS2 LMOD1 LMTK2 LONP1 LPP LRATD1 LRATD2 LRP4 LRPAP1 LRRC25 LSP1 LTF LTV1 LUC7L3 LUM LUZP1 LY6D LYAR LYRM1 MAFF MAGED1 MAN2A1 MAP2K1 MAP3K1 MAP4K5 MAP6 MAPK12 MAPKBP1 MARK1 MAST4 MASTL MAT2A MAT2B MATR3 MBD3 MCCC1 MCCC2 MCM3 MDH1 MEGF9 METTL25 MFAP5 MGAM MGAT1 MICAL1 MICALL1 MINK1 MISP MKI67 MLKL MLYCD MMP8 MMP9 MMUT MOB3C MPEG1 MPO MRPL57 MSH2 MSLN MSRB3 MTA1 MTCH2 MTCL1 MTG2 MTHFD1L MTX1 MVB12A MXRA5 MYH11 MYL9 MYLK MYO1C MYO1G NAA30 NACC2 NADK NAPG NAT9 NAV1 NCAPH NCDN NCF2 NCF4 NCK2 NCOA5 NDRG4 NDUFAB1 NELFE NEU1 NEXN NF1 NFASC NHS NID1 NID2 NIFK NIN NIPA1 NME4 NMI NNT NOC3L NONO NOP53 NPHP3 NPHP4 NPM3 NPTN NR2F1 NRBF2 NSA2 NSF NSUN5 NSUN6 NTAQ1 NUCLEOLIN NUDCD2 NUDCD3 NXF1 OCIAD1 OCLN OGDH OGDHL OGFOD1 OGN OLFM1 OLFML3 OMA1 OSBPL10 OSBPL5 OTUD5 P2RX7 PACSIN1 PAK3 PANK3 PARP14 PARVA PARVG PATL1 PBDC1 PCCA PCCB PCDHGC3 PDE1A PDGFD PDHB PDLIM7 PDZK1IP1 PFDN4 PFKL PGD PGK2 PGM5 PHLDB1 PHLPP1 PI4KA PIK3AP1 PIK3CG PKIG PKLR PKP1 PLA2G15 PLBD2 PLCE1 PLCG2 PLCXD3 PLD3 PLEK PLK1 PLP1 PML PMPCA PNN PODXL POGZ POLM POLR1A POLR1F POLR1G POLR2A POLR2B POM121C POTEI PPA2 PPAN PPFIA2 PPIA PPP1R12B PPP1R12C PPP1R3D PPP1R3G PPP3CA PPP3CB PPT1 PRDM2 PRDX2 PREX1 PRICKLE3 PRIMPOL PRKCE PRKG1 PRMT2IP PRP4K PRPF19 PRPF4 PRPF40A PRPF6 PRPF8 PRR15L PRSS22 PRSS8 PRTN3 PSCA PSD3 PSMB4 PSMD10 PSMD9 PTPN1 PTPN6 PTPRC PTPRJ PTPRZ1 PTX3 PUM3 PUS10 PYGO2 RAB15 RAB32 RAB39B RAB3A RAB3C RAB44 RAB5B RAB5C RAD21 RAD23B RAP2A RAP2C RBM12 RBM14 RBM25 RBM34 RBM39 RBM4B RCE1 RECK RELL1 RETN RFC2 RFC4 RFESD RHAG RHBDF2 RIC1 RIPK1 RIPOR2 RNASE3 RNF213 RNPEPL1 RPE RPL10 RPL17 RPL38 RPL4 RPL5 RPL7A RPL8 RPS11 RPS3A RRAS RRBP1 RSU1 RUNX2 RWDD3 SACK1B SACK1E SAFB SAFB2 SAMHD1 SAMM50 SAP18 SART3 SBF1 SCLT1 SCOC SCUBE3 SDC4 SDHA SEC14L4 SERAC1 SERBP1 SERPINB10 SF3A1 SF3A2 SF3A3 SF3B1 SF3B2 SF3B3 SFPQ SGCD SGIP1 SGMS1 SH3BP1 SH3BP5L SH3D19 SH3GL2 SH3RF1 SHCBP1 SHROOM3 SIGLEC5 SIN3A SIPA1 SIPA1L3 SKA1 SKIC8 SLC12A8 SLC15A3 SLC16A3 SLC25A1 SLC25A10 SLC25A11 SLC25A13 SLC25A20 SLC25A3 SLC25A4 SLC25A5 SLC25A6 SLC29A1 SLC2A1 SLC7A5 SLCO3A1 SLIT3 SMARCA4 SMARCA5 SMARCC1 SMARCE1 SMC1A SMC3 SMDT1 SMPDL3A SMTN SNAP25 SNRNP200 SNRNP70 SNRPB SNRPD2 SNTB2 SNX27 SOD3 SORBS1 SORBS3 SPARC SPG7 SPR SPRED1 SPRY4 SPRYD4 SPTAN1 SPTBN2 SPTBN4 SRCIN1 SREK1 SRGN SRRT SRSF10 SRSF6 SSBP4 SSH2 SSRP1 ST3GAL4 ST6GALNAC1 STAG2 STARD5 STAT1 STAT2 STEAP1 STK24 STK4 STOM STRBP STRN4 STX11 STX3 STX6 STXBP1 STXBP4 SUCLG1 SUCLG2 SUGT1 SUPT16H SUSD5 SV2A SYBU SYMPK SYN1 SYN2 SYNM SYNPO SYNPO2 SYP SYT1 TAF11 TAGLN TANC1 TAPBP TCERG1 TCIRG1 TCN2 TCP11L2 TDRP TGFB1I1 THEMIS2 TLN1 TLN2 TMC4 TMEM238 TMEM263 TMPO TNFAIP8 TNFRSF10C TNK2 TNS1 TNS2 TNXB TPI1 TPM1 TPM2 TPP1 TPR TPRN TRIM16 TRIM3 TRIP13 TRMT1L TRMT61B TSC22D3 TSPAN13 TSPAN31 TSPAN6 TSPYL5 TSR1 TTC27 TTC4 TTC7B TTC9C TTK TUBA1B TUBA8 TUBB2B TUFM TXN TXNDC5 TXNL1 TXNRD2 TYMP TYROBP U2SURP UBASH3B UBE2S UBE2V2 UBE2Z UBL7 UBQLN1 UBQLN2 UCHL3 UCK2 UFC1 UFM1 UNC13D UQCRC1 UQCRC2 USO1 USP1 USP39 VAMP2 VCL VDAC1 VIM VMA22 VPS33A VSIR VWA8 WARS1 WBP11 WDFY1 WDFY4 WDR47 WDR73 WDR74 WIPF1 WIZ WNT5A XPO5 XRCC1 YARS1 ZBP1 ZFC3H1 ZFHX3 ZHX1 ZMYM3 ZNF185 ZNF593 ZNF597 ZNF688 ZNRF1 ZRSR2 ZWINT

Column: 41467_2022_30342_MOESM11_ESM.xlsx-Figure_4-Unnamed_8
Genes (76): ABCE1 ACIN1 BCLAF1 BRD4 CCNB1 CDC20 CDC5L CDCA8 CHD4 CHERP CPSF6 DDX23 DDX46 DHX9 EFTUD2 EIF3D GTPBP4 HAUS8 HCFC1 HNRNPC HNRNPM IK ILF3 LUC7L3 MASTL NIFK NOC3L NSA2 NUCLEOLIN NXF1 PLK1 PNN PRPF19 PRPF4 PRPF40A PRPF6 PRPF8 RAD21 RBM14 RBM25 RBM39 RFC2 RFC4 RPL10 RPL38 RPL4 RPL5 RPL8 RPS11 SAP18 SART3 SF3A1 SF3A2 SF3A3 SF3B1 SF3B2 SF3B3 SFPQ SIN3A SMARCE1 SMC1A SMC3 SNRNP200 SNRNP70 SNRPB SNRPD2 SRRT SSRP1 SUPT16H SYMPK TPR TSR1 TTC27 U2SURP USP39 WBP11

Column: 41467_2022_30342_MOESM11_ESM.xlsx-Figure_9-Unnamed_2
Genes (23): ACTL6A BCL11A BCL6 BRD7 CCNE1 CTNNB1 EHMT2 EP300 ERBB2 ERBB3 EZH2 KDM1A KMT2C KMT2D NF1 NSD1 PTEN SMARCA2 SMARCA4 SMARCC1 SMARCC2 SRCAP TSC2

Column: 41467_2022_30342_MOESM11_ESM.xlsx-Figure_9-Unnamed_11
Genes (15): AKT2 APC BRAF CCNE1 ERBB2 ERBB3 NCOR1 NF1 NF2 PTEN RB1 SIRT1 TSC1 TSC2 YAP1

Column: 41467_2022_30342_MOESM9_ESM.xlsx-phospho-protein_correlates-Unnamed_0
Caption: to be significantly positively correlated with the corresponding total protein, as expected (Supplementary Data **6**)  Supplementary Data 6
Genes (2437): AAAS AAK1 AATF ABCA2 ABCC4 ABCF1 ABI1 ABI2 ABL1 ABLIM1 ACACA ACAP2 ACBD3 ACIN1 ACLY ACTL6A ACTN1 ACTN4 ACTR2 ADAM10 ADAM17 ADAM9 ADAT1 ADCY6 ADCY9 ADD1 ADD3 ADGRA2 ADH5 ADNP AEBP2 AFAP1 AFAP1L1 AFAP1L2 AFDN AFF1 AFF4 AFTPH AGAP1 AGAP2 AGAP3 AGFG1 AHCTF1 AHDC1 AHNAK AHNAK2 AHSG AIDA AJUBA AKAP1 AKAP11 AKAP12 AKAP13 AKAP17A AKAP8 AKAP8L AKAP9 AKNA AKT1S1 AKT2 ALB ALDH1A1 ALDH3A2 ALDOA ALDOC ALG3 ALKBH5 ALMS1 ALPL ALS2 ALYREF AMOTL1 AMOTL2 AMPD2 ANAPC2 ANK1 ANK3 ANKIB1 ANKLE2 ANKRD17 ANKRD26 ANKRD27 ANKS1A ANKZF1 ANO6 ANP32A ANP32B ANTXR1 ANXA2 ANXA4 AP2A1 AP3D1 APBA1 APBB1 APBB2 APC API5 APIP APOBR APOL1 APPL1 APRT APTX AQP1 AR ARAF ARAP1 ARAP3 ARFGAP1 ARFGAP2 ARFGAP3 ARFGEF1 ARFGEF2 ARFGEF3 ARFIP1 ARHGAP1 ARHGAP12 ARHGAP15 ARHGAP17 ARHGAP21 ARHGAP23 ARHGAP24 ARHGAP25 ARHGAP27 ARHGAP29 ARHGAP30 ARHGAP31 ARHGAP32 ARHGAP35 ARHGAP39 ARHGAP4 ARHGAP45 ARHGAP5 ARHGAP9 ARHGDIA ARHGEF10 ARHGEF11 ARHGEF12 ARHGEF16 ARHGEF17 ARHGEF18 ARHGEF2 ARHGEF25 ARHGEF26 ARHGEF28 ARHGEF35 ARHGEF40 ARHGEF5 ARHGEF6 ARHGEF7 ARID1A ARID1B ARID3A ARID4A ARID5B ARL6IP4 ARMC1 ARMC10 ARMCX3 ARNT ARPC5L ARPP19 ARRB1 ARVCF ASAP2 ASCC3 ASMTL ASS1 ATAD2 ATAD2B ATAT1 ATF2 ATF7 ATF7IP ATG16L2 ATG2A ATG2B ATG9A ATL1 ATL3 ATN1 ATP13A1 ATP13A3 ATP1A1 ATP2A2 ATP2B1 ATP2B4 ATP6V0A2 ATP6V1G1 ATP7A ATRX ATXN1 ATXN1L ATXN2 ATXN2L BABAM1 BACC1 BAD BAG3 BAG6 BAHD1 BAIAP2 BAIAP2L1 BAP1 BASP1 BAZ1A BAZ1B BAZ2A BBX BCAP31 BCAR1 BCAR3 BCAS1 BCAS3 BCCIP BCKDHA BCL11A BCL2L13 BCL3 BCL6 BCL9 BCL9L BCLAF1 BCLAF3 BCOR BCR BET1L BICC1 BICD2 BICRA BIN1 BIN2 BIRC6 BLNK BLOC1S3 BLTP1 BLTP2 BLTP3B BLVRA BMP2K BMS1 BNIP2 BNIP3 BNIP3L BOD1L1 BOLA1 BOP1 BORCS6 BPTF BRAF BRAP BRCA1 BRD2 BRD3 BRD7 BRD8 BRD9 BRF2 BRMS1L BRPF3 BRWD1 BTAF1 BUB3 BUD13 BYSL C11orf58 C11orf96 C14orf93 C16orf54 C16orf86 C1orf116 C1orf174 C1orf198 C1orf226 C1orf52 C2CD2L C2CD5 C3 C5AR1 C6orf132 C9orf40 C9orf78 CA9 CAAP1 CABLES1 CABLES2 CACNB3 CAD CALD1 CAMK2D CAMK2G CAMKK1 CAMKK2 CAMSAP1 CAMSAP2 CAMSAP3 CANX CAP1 CAPG CAPN15 CARD11 CARHSP1 CARMIL1 CARS1 CASC3 CASKIN1 CASKIN2 CASP10 CASP2 CAST CAV1 CAVIN1 CAVIN2 CAVIN3 CBFA2T2 CBFB CBL CBLB CBX1 CBX3 CBX4 CBX8 CC2D1A CCAR1 CCAR2 CCDC102A CCDC120 CCDC124 CCDC137 CCDC149 CCDC43 CCDC6 CCDC61 CCDC8 CCDC80 CCDC85C CCDC86 CCDC88B CCDC88C CCDC9 CCDC97 CCNE1 CCNK CCNL1 CCNL2 CCNY CCNYL1 CCSAP CCZ1 CD163L1 CD248 CD2AP CD44 CD74 CD99 CDC16 CDC26 CDC27 CDC42BPA CDC42BPB CDC42EP1 CDC42EP2 CDC42EP3 CDC42EP4 CDK1 CDK11A CDK11B CDK12 CDK13 CDK14 CDK16 CDK17 CDK18 CDK9 CDKN1B CDR2L CDS1 CDS2 CDV3 CEBPZ CENPC CEP128 CEP131 CEP135 CEP152 CEP164 CEP170 CEP170B CEP350 CEP43 CEP68 CEP97 CETN2 CFDP1 CFL1 CGN CGNL1 CHAMP1 CHCHD6 CHD1 CHD2 CHD3 CHD4 CHD7 CHD8 CHD9 CHERP CHGA CHGB CHLSN CHMP2A CHMP2B CHMP3 CHMP5 CHMP7 CIC CIRSR CIT CIZ1 CKAP4 CLASP1 CLASRP CLDN3 CLDN5 CLIC4 CLIC6 CLINT1 CLIP1 CLIP2 CLK1 CLK2 CLK3 CLK4 CLMN CLN3 CLN6 CLNS1A CLTC CNDP2 CNKSR1 CNOT12 CNOT2 CNP COBL COG3 COG5 COIL COPA COPE COPS5 CORO7 CPNE3 CPSF7 CRACD CRACDL CRACR2A CRAMP1 CRK CROCC CRTC2 CRTC3 CRYAB CRYBG1 CRYBG3 CSNK1D CSRP1 CST3 CSTF2 CSTF3 CTDP1 CTDSPL2 CTIF CTNNA1 CTNNA3 CTNNB1 CTNNBL1 CTNND1 CTR9 CTTN CTTNBP2NL CUL4A CUL9 CWC22 CWC25 CXADR CXorf38 CYBRD1 CYFIP1 CYLD CYS1 DAB2 DAB2IP DACT3 DAP DAPK2 DAXX DBNL DBP DBR1 DCAF1 DCAF10 DCAF5 DCAF6 DCAF8 DCLK2 DCP1B DCUN1D4 DCUN1D5 DDB2 DDI2 DDX1 DDX10 DDX17 DDX20 DDX21 DDX24 DDX3X DDX3Y DDX41 DDX42 DDX46 DDX50 DDX51 DDX54 DDX55 DEF6 DEK DENND1A DENND1C DENND2B DENND3 DENND4C DENND5A DENND5B DENND6A DENR DES DFFA DHCR7 DHX16 DHX29 DHX57 DHX9 DIAPH1 DICER1 DIDO1 DKC1 DLG5 DMAP1 DMTN DMXL1 DNAJA1 DNAJB6 DNAJC1 DNAJC2 DNAJC21 DNAJC8 DNM1 DNM1L DNM3 DNMT1 DNMT3A DNPH1 DNTTIP2 DOCK1 DOCK10 DOCK11 DOCK2 DOCK4 DOCK5 DOCK6 DOCK7 DOCK8 DOCK9 DOK1 DOT1L DPF2 DPYSL2 DPYSL3 DSG2 DSN1 DSP DSTN DTNA DTNBP1 DTX3L DUSP16 DVL3 DYNC1I2 DYNC1LI1 DYNC1LI2 DYRK2 EAF1 EBAG9 ECM2 ECT2 EDC3 EDC4 EEA1 EEF1AKMT2 EEF1B2 EEF1D EEF2 EEF2K EEIG1 EEIG2 EEPD1 EFR3A EGFR EHBP1 EHBP1L1 EHD2 EHMT2 EI24 EIF2A EIF2AK4 EIF2B5 EIF2S2 EIF3A EIF3B EIF3C EIF3H EIF3J EIF4B EIF4E2 EIF4EBP1 EIF4ENIF1 EIF4G1 EIF4G2 EIF4G3 EIF4H EIF5 EIF5B ELAC2 ELAVL1 ELK3 ELL EMD EML4 EMSY ENAH ENO1 ENSA EP300 EP400 EPB41 EPB41L1 EPB41L2 EPB41L3 EPB41L4A EPB41L5 EPC2 EPN1 EPS15 EPS15L1 EPS8 EPS8L1 EPS8L2 ERBB2 ERBB3 ERC1 ERCC5 ERCC6 ERG ERICH1 ESF1 ESRP1 ESRP2 ESYT1 ESYT2 ETV3 ETV6 EVI5 EVL EXOC1 EXOC4 EXOC8 EXPH5 EZH2 EZR FAAP100 FAF1 FAM110B FAM110C FAM117A FAM117B FAM120A FAM171A1 FAM174C FAM193A FAM234A FAM53B FAM53C FARP1 FARP2 FASN FBL FBLIM1 FBLN2 FBN1 FBRS FBRSL1 FBXL20 FBXO42 FCHO2 FERMT2 FERMT3 FES FEZ1 FGA FGD1 FGD4 FGD5 FGD6 FHIP1B FHIP2A FHOD1 FILIP1L FIP1L1 FKBP15 FLCN FLI1 FLII FLNA FLNB FLNC FMNL1 FMNL2 FNBP1 FNBP1L FNDC3A FNDC3B FNIP1 FOSL2 FOXK1 FOXK2 FOXO1 FOXO3 FRMD3 FRMD4A FRMD6 FRMD8 FRS2 FRYL FTO FTSJ3 FUBP3 FUNDC2 FYB1 FYCO1 FYN FYTTD1 G3BP1 GAB1 GAB2 GAB3 GAK GAPDH GAPVD1 GATAD2A GATAD2B GBF1 GCFC2 GCN1 GDAP1 GDI2 GEM GEMIN5 GGA2 GGA3 GIGYF1 GIGYF2 GIPC1 GIT2 GJA1 GJB1 GLCCI1 GLUL GLYR1 GMDS GNG12 GNL1 GOLGA1 GOLGA2 GOLGA3 GOLGA4 GOLGA5 GOLM1 GOLPH3 GON4L GORASP2 GP1BB GPALPP1 GPAM GPATCH2 GPATCH8 GPBP1L1 GPHN GPI GPKOW GPRC5A GPRC5B GPRC5C GPRIN3 GPS1 GPSM3 GRAMD1A GRAP2 GRB10 GRB14 GRHL1 GRIP1 GRK2 GSE1 GSS GTF2F1 GTF2I GTF3C1 GTF3C4 GTPBP1 GYS1 GZF1 H1-10 H1-3 H1-4 H3-3A H4C1 HABP4 HACD3 HARS1 HAUS6 HBA1 HBB HBD HBP1 HCFC1 HCLS1 HDAC1 HDAC2 HDAC4 HDAC5 HDAC6 HDAC7 HDAC9 HDGF HDGFL2 HDGFL3 HECTD1 HECW2 HERC1 HERC2 HIC1 HIRA HIRIP3 HIVEP1 HIVEP2 HIVEP3 HLA-A HLCS HMG20A HMGA1 HMGB1 HMGN1 HMGN3 HMGXB4 HNRNPA0 HNRNPA1 HNRNPA2B1 HNRNPAB HNRNPC HNRNPD HNRNPDL HNRNPF HNRNPH1 HNRNPH2 HNRNPH3 HNRNPK HNRNPL HNRNPM HNRNPU HNRNPUL1 HNRNPUL2 HOMER3 HOMEZ HOPX HPS5 HRC HRH1 HS1BP3 HSD17B4 HSF1 HSP90AA1 HSP90AB1 HSP90B1 HSPA12B HSPA1A HSPA4 HSPA8 HSPB1 HSPB6 HSPB8 HSPD1 HSPG2 HTATSF1 HTT HUWE1 HYCC2 IBTK ICE1 IFI16 IFNAR2 IFT140 IFT43 IFT54 IGF2BP2 IGF2BP3 IGF2R IKBKG IKZF1 IKZF2 IL17RA ILF3 ILK IMPDH2 INCENP INF2 ING5 INO80B INPP5D INPP5E INPP5F INPPL1 INTS1 INTS12 INTS13 INTS3 IQGAP1 IQGAP2 IQSEC1 IQSEC2 IRAG1 IRAG2 IRF2BP1 IRF2BP2 IRF2BPL IRS1 IRS2 ISCU ITGA3 ITGA4 ITGB1 ITGB4 ITIH2 ITPKB ITPR1 ITPR3 ITSN1 ITSN2 IWS1 JCAD JMJD1C JPH1 JPH2 JPT1 JPT2 JUN JUNB JUND JUP KANK2 KANK3 KANSL1 KAT14 KAT5 KAT6A KAT7 KATNA1 KATNIP KAZN KBTBD11 KCNQ1 KCTD12 KCTD3 KCTD5 KDM1A KDM1B KDM2A KDM3A KDM3B KDM4B KDM5A KDM5C KHDRBS1 KHNYN KHSRP KIAA0930 KIAA1143 KIAA1217 KIAA1671 KIDINS220 KIF13A KIF13B KIF1B KIF1C KIF20A KIF21B KIF23 KLC1 KLC2 KLC3 KLC4 KLF10 KLF3 KLHL22 KMT2A KMT2B KMT2C KMT2D KMT2E KNG1 KPNA3 KPNA4 KRI1 KRT18 KRT19 KRT5 KRT6A KRT7 KRT8 KRTCAP3 KSR1 KTN1 L3MBTL2 LAD1 LAMB1 LAP3 LARP1 LARP1B LARP4 LARP6 LAS1L LASP1 LAT LAT2 LATS1 LBH LBR LCP1 LCP2 LEMD3 LENG8 LEO1 LGALS1 LIG1 LILRB1 LILRB4 LIMA1 LIMCH1 LIMD1 LIMK2 LIN52 LLGL2 LMCD1 LMNA LMNB1 LMNB2 LMO7 LMOD1 LNPEP LNPK LPCAT2 LPIN2 LPIN3 LPP LRBA LRCH3 LRP1 LRPAP1 LRRC1 LRRC41 LRRC47 LRRC8A LRRFIP1 LRRFIP2 LRWD1 LSM14A LSP1 LSR LTBP2 LUC7L LUC7L2 LUC7L3 LUZP1 LYAR LYN LYSMD1 LYST LZTS1 MACC1 MACIR MACROH2A1 MAF1 MAGED2 MAGI3 MAK16 MAML1 MAP1A MAP1B MAP1S MAP2K1 MAP2K2 MAP2K4 MAP2K6 MAP3K1 MAP3K11 MAP3K2 MAP3K20 MAP3K3 MAP3K4 MAP3K5 MAP3K7 MAP3K8 MAP4 MAP4K2 MAP4K4 MAP7 MAP7D1 MAP7D3 MAP9 MAPK1 MAPK14 MAPK3 MAPKBP1 MAPT MARCKS MARCKSL1 MARK2 MARK3 MARVELD2 MAST2 MAST3 MAST4 MATR3 MAVS MBD1 MBP MCAM MCC MCF2L MCM2 MCM6 MCMBP MCRS1 MDC1 MDN1 MECOM MECP2 MED12 MED13 MED13L MED14 MED15 MED26 MEF2A MEF2C MEF2D MEIS1 MEN1 MEPCE METTL3 MEX3A MFAP1 MFF MFGE8 MFSD6 MGA MIA2 MIA3 MICAL1 MICAL3 MICALL1 MICALL2 MID1 MID2 MIDEAS MIER1 MINDY1 MINK1 MISP MISP3 MKI67 MKNK2 MLH1 MLLT1 MLLT6 MLPH MNAT1 MOCS2 MOCS3 MON1B MORC2 MORC3 MPDZ MPHOSPH8 MPLKIP MPRIP MPST MPZL1 MRE11 MRTFA MS4A1 MSH6 MSL1 MSN MTA1 MTCL1 MTCL2 MTDH MTFR1L MTMR10 MTMR12 MTMR3 MTMR6 MTPN MTSS2 MTUS1 MVB12A MVB12B MVD MVP MYBBP1A MYCBP2 MYCT1 MYEF2 MYH10 MYH11 MYH14 MYH9 MYL12A MYL6 MYL9 MYLK MYO18A MYO1E MYO1G MYO9A MYO9B MYOF MYPOP MYSM1 N4BP1 NAA10 NAA30 NAB1 NAB2 NADK NAP1L1 NAP1L4 NAV1 NBAS NBEAL2 NCAPG NCAPH2 NCBP1 NCBP3 NCF1 NCF2 NCK2 NCKAP5L NCOA1 NCOA2 NCOA3 NCOA6 NCOA7 NCOR1 NCOR2 NDRG1 NDRG2 NDUFV3 NECTIN1 NEDD1 NEFL NEK1 NEK4 NEK9 NELFA NELFE NES NEURL4 NEXN NF1 NF2 NFATC2IP NFATC4 NFIA NFIB NFIC NFIL3 NFKB2 NFRKB NFX1 NGDN NGRN NHERF1 NHERF2 NHSL2 NHSL3 NIBAN1 NIBAN2 NIFK NIN NIPBL NKAP NKTR NMD3 NME2 NMNAT1 NMT1 NMT2 NOB1 NOC2L NOL3 NOL8 NOL9 NOLC1 NONO NOP2 NOP56 NOP58 NOPCHAP1 NOS3 NOSTRIN NOTCH2 NPAT NPHP4 NPM1 NR2C1 NR2C2 NRBP1 NRBP2 NRDC NRIP1 NSD1 NSF NSFL1C NSRP1 NSUN2 NT5C NTHL1 NUCB1 NUCKS1 NUCLEOLIN NUDC NUFIP2 NUMA1 NUMB NUMBL NUP107 NUP133 NUP153 NUP155 NUP210 NUP214 NUP88 NUP98 OBI1 OCLN OFD1 OGFR OPTN OSBP OSBPL10 OSBPL1A OSBPL3 OSBPL5 OSBPL7 OTUD4 OTUD5 OTUD7B OXSR1 PABIR1 PACS1 PACS2 PACSIN3 PAGR1 PAK1 PAK2 PAK4 PALD1 PALLD PALM PALM2AKAP2 PALM3 PAM PANK4 PAPOLG PARD3 PARD3B PARN PARP10 PARP4 PARVA PATJ PATL1 PAWR PAXBP1 PAXX PBDC1 PBRM1 PBX2 PCBP1 PCDH1 PCDH12 PCDH7 PCF11 PCGF6 PCIF1 PCK2 PCM1 PCNP PCNT PCYT1A PDCD4 PDE3B PDE4A PDE4DIP PDHA1 PDIA6 PDLIM1 PDLIM2 PDLIM3 PDLIM4 PDLIM5 PDLIM7 PDS5A PDS5B PDZD2 PDZRN3 PEA15 PEAK1 PEAR1 PEBP1 PELP1 PER2 PEX14 PFKFB2 PFKP PGAM1 PGK1 PGM1 PGM2 PGM2L1 PGM3 PGM5 PGRMC1 PGRMC2 PHACTR2 PHACTR4 PHC1 PHC2 PHC3 PHF12 PHF14 PHF2 PHF3 PHF8 PHIP PHKA1 PHKA2 PHLDB1 PHLDB2 PHRF1 PI4K2A PI4K2B PI4KA PI4KB PIAS1 PICALM PIEZO1 PIGR PIK3C2B PIK3R4 PITPNM1 PITPNM2 PJA1 PKM PKN1 PKN2 PKP2 PKP3 PKP4 PLA2G4C PLCB3 PLCD1 PLCD3 PLCG1 PLCL1 PLCL2 PLD1 PLEC PLEKHA1 PLEKHA4 PLEKHA5 PLEKHA6 PLEKHA7 PLEKHF2 PLEKHG2 PLEKHG3 PLEKHM1 PLEKHN1 PLEKHO1 PLEKHO2 PLG PLIN1 PLIN3 PLIN5 PLN PLPP3 PLS3 PLXDC2 PLXNC1 PML PNISR PNKP PNN PNP PNPLA2 PNPLA6 PNPLA7 PNPO POLD3 POLR1G POLR2A POLR3C POLR3E POLR3GL PPAN PPFIA1 PPFIA3 PPFIBP1 PPHLN1 PPIG PPIL4 PPIP5K1 PPIP5K2 PPL PPM1H PPP1CB PPP1R10 PPP1R12A PPP1R12B PPP1R12C PPP1R13B PPP1R13L PPP1R14A PPP1R18 PPP1R2 PPP1R35 PPP1R3D PPP1R3E PPP1R7 PPP1R9A PPP2R5C PPP2R5D PPP3CA PPP3CB PPP4R2 PPP4R3A PPP6R2 PPP6R3 PRAG1 PRAM1 PRCC PRDX5 PRDX6 PREX1 PRICKLE2 PRKAA2 PRKAB1 PRKAB2 PRKAR1A PRKAR2A PRKAR2B PRKCA PRKCB PRKCD PRKCE PRKCH PRKCI PRKCQ PRKD1 PRKD3 PRKDC PRKRA PROSER2 PROX1 PRP4K PRPF3 PRPF38A PRPF38B PRPF40A PRPF40B PRPSAP1 PRPSAP2 PRR12 PRR14 PRR5 PRRC2A PRRC2B PRRC2C PRRT3 PRUNE2 PSEN1 PSIP1 PSMA1 PSMD1 PSMD11 PSMD2 PTDSS2 PTEN PTGES3 PTK2 PTK2B PTOV1 PTPDC1 PTPN1 PTPN12 PTPN13 PTPN14 PTPN2 PTPN21 PTPN6 PTPN7 PTPRC PTS PUM1 PUM2 PURA PURB PWP1 PWWP2A PXN PYGL PYM1 R3HDM1 R3HDM2 RAB10 RAB11FIP1 RAB12 RAB13 RAB3GAP2 RAB44 RAB7A RAB8A RABGAP1 RABL6 RAD21 RAD50 RAD54L2 RAF1 RAI1 RAI14 RALBP1 RALGAPA1 RALGAPB RALGPS2 RALY RAMAC RANBP1 RANBP2 RANBP3 RAP1GAP RAP1GAP2 RAPGEF1 RAPGEF3 RAPGEF6 RAPH1 RASAL2 RASAL3 RASGRP2 RASIP1 RASSF2 RASSF8 RAVER1 RB1 RB1CC1 RBBP6 RBFOX2 RBL2 RBM10 RBM12 RBM12B RBM14 RBM15 RBM15B RBM17 RBM23 RBM25 RBM26 RBM27 RBM33 RBM34 RBM39 RBM5 RBM7 RBM8A RBMX RBMXL1 RCAN1 RCC1 RCOR1 RCSD1 RECQL5 REEP3 REEP4 REPS1 RERE REST RETREG2 RETREG3 REXO1 RFC1 RFTN1 RFX7 RGL2 RGS12 RGS14 RGS3 RHBDF2 RHPN2 RIC8A RICTOR RIF1 RIN2 RING1 RIOK1 RIPK2 RIPK3 RIPOR2 RNF113A RNF14 RNF169 RNF20 RNF213 RNF214 RNF216 RNF25 RNF31 RNPC3 RNPS1 ROBO1 ROCK1 RPL18A RPL30 RPP30 RPRD1A RPRD2 RPS10 RPS2 RPS20 RPS26 RPS27 RPS3 RPS6KA1 RPS6KA3 RPS6KA4 RPS6KB1 RPS6KC1 RPS8 RPTOR RRAD RRAS2 RRBP1 RREB1 RRM2 RRP12 RRP1B RRP36 RRP8 RSF1 RSL1D1 RSRC2 RTF1 RTKN RTN1 RTN4 RUFY1 RUNX1 RYBP S100A13 SACK1B SACK1E SACK1G SACK1H SAE1 SAFB SAFB2 SAMD1 SAMD4B SAMHD1 SAP130 SAP30BP SAR1A SART1 SART3 SASH1 SBF1 SBNO1 SCAF1 SCAF4 SCAF8 SCAMP3 SCAP SCARF1 SCARF2 SCFD1 SCML2 SCN7A SCRIB SCYL3 SDAD1 SEC14L1 SEC16A SEC22B SEC23IP SEC24B SEC31A SEC62 SEC63 SEMA4C SENP3 SENP7 SEPTIN1 SEPTIN10 SEPTIN4 SEPTIN5 SEPTIN6 SEPTIN7 SEPTIN9 SERBP1 SERPINA10 SERPINC1 SERPINH1 SET SETD1B SETD2 SETD5 SETDB1 SETMAR SETX SF1 SF3A1 SF3B1 SF3B2 SFN SFPQ SFSWAP SFT2D2 SGK3 SGTA SH2D3A SH2D3C SH2D4A SH3BP1 SH3BP2 SH3BP4 SH3BP5L SH3D19 SH3GLB2 SH3KBP1 SH3PXD2A SH3PXD2B SH3RF3 SHANK2 SHANK3 SHARPIN SHB SHC1 SHROOM1 SHROOM2 SHROOM3 SHROOM4 SHTN1 SIK1 SIK3 SIN3A SIPA1 SIPA1L1 SIPA1L2 SIPA1L3 SIRT1 SIRT6 SKA3 SKIC2 SKP1 SLAIN1 SLAIN2 SLBP SLC12A2 SLC12A7 SLC18B1 SLC20A2 SLC25A46 SLC35B2 SLC38A10 SLC39A7 SLC43A2 SLC44A3 SLC4A1AP SLC4A4 SLC4A7 SLC66A2 SLC7A6OS SLC9A1 SLCO2B1 SLF2 SLIRP SLK SLMAP SLTM SLU7 SLX4 SMAD1 SMAD2 SMAP2 SMARCA2 SMARCA4 SMARCA5 SMARCAD1 SMARCC1 SMARCC2 SMC3 SMC5 SMG1 SMG6 SMG9 SMTN SNAP23 SNAP29 SND1 SNIP1 SNRK SNRNP200 SNRNP70 SNRPA SNRPA1 SNTA1 SNTB1 SNTB2 SNW1 SNX1 SNX15 SNX17 SNX2 SNX29 SNX33 SNX6 SOCS6 SOD3 SON SORBS2 SORBS3 SOS1 SOWAHB SOWAHC SOX5 SP100 SP110 SP2 SP3 SPAG1 SPAG7 SPAG9 SPARCL1 SPATA2L SPATA6 SPATS2L SPECC1 SPECC1L SPEN SPICE1 SPIN1 SPIRE2 SPN SPP1 SPP2 SPR SPRY4 SPTAN1 SPTBN1 SPTBN2 SQSTM1 SRC SRCAP SRCIN1 SRF SRFBP1 SRGAP3 SRP54 SRPK1 SRPRA SRRM1 SRRM2 SRRT SRSF1 SRSF10 SRSF11 SRSF2 SRSF3 SRSF4 SRSF5 SRSF6 SRSF9 SSB SSH1 SSH3 SSR1 SSR3 SSRP1 SSX2IP ST13 STAG1 STAM STARD13 STAT1 STAT3 STAT5A STAT5B STAU1 STAU2 STIM1 STIM2 STIP1 STK10 STK11IP STK3 STK39 STK4 STMN1 STOM STRIP1 STRIP2 STRN STRN3 STRN4 STT3B STUB1 STX16 STX4 STX7 STXBP5 SUB1 SUFU SUGP2 SUPT16H SUPT5H SUPT6H SURF2 SURF6 SUZ12 SVIL SYAP1 SYMPK SYNC SYNE1 SYNE2 SYNJ1 SYNJ2 SYNM SYNPO SYNPO2 SYNRG SYTL3 SYTL4 SZRD1 SZT2 TAB2 TACC1 TAF12 TAF3 TAF6 TAF7 TAGAP TAGLN TAGLN2 TAMALIN TANC1 TANC2 TANK TAOK1 TAOK2 TAOK3 TARDBP TASOR TASOR2 TAX1BP1 TAX1BP3 TBC1D1 TBC1D10B TBC1D22B TBC1D23 TBC1D25 TBC1D2B TBC1D4 TBC1D5 TBC1D9 TBC1D9B TBCC TBX2 TBX3 TC2N TCEA1 TCEA3 TCEAL1 TCEAL3 TCEAL4 TCF12 TCF20 TCF3 TCF4 TCOF1 TEAD3 TEP1 TERF2IP TESPA1 TFAP4 TFE3 TFEB TFG TFIP11 TFPT TFRC TGFB1I1 TGOLN2 TGS1 THOC1 THOC2 THOC5 THOP1 THRAP3 THUMPD1 TIMELESS TJAP1 TJP1 TJP2 TJP3 TKT TLE3 TLE4 TLN1 TLN2 TMC4 TMCC1 TMCC2 TMCC3 TMEM100 TMEM115 TMEM131 TMEM132A TMEM134 TMEM184B TMEM214 TMEM237 TMEM238 TMEM40 TMEM51 TMEM87A TMEM87B TMF1 TMOD3 TMPO TMX1 TMX4 TNC TNFRSF21 TNIK TNRC18 TNRC6A TNRC6B TNRC6C TNS1 TNS2 TNS3 TOB2 TOMM34 TOMM70 TOP1 TOP2A TOP2B TOR1AIP1 TOR4A TP53BP1 TP53BP2 TP53I11 TPD52L1 TPD52L2 TPI1 TPM1 TPM2 TPM3 TPMT TPPP TPR TPX2 TRA2A TRA2B TRAK2 TRAM1 TRAPPC9 TRERF1 TRIM11 TRIM2 TRIM22 TRIM24 TRIM25 TRIM28 TRIM3 TRIM33 TRIM47 TRIM56 TRIO TRIOBP TRIP10 TRIP12 TRPS1 TRRAP TSC1 TSC2 TSC22D3 TSC22D4 TSHZ1 TSHZ3 TSLIG2 TTC14 TTC28 TTC3 TTC33 TTC7A TTC7B TTC9 TUBA4A TXLNG TXNL1 U2AF2 U2SURP UBA1 UBA6 UBAP1 UBE2E3 UBE2J1 UBE2M UBE2O UBE4B UBL7 UBN1 UBN2 UBR1 UBR4 UBR5 UBXN2B UCKL1 UFD1 UFL1 UGDH UGP2 UHRF2 UIMC1 ULK1 UNG UNK UNKL UPF2 USO1 USP10 USP11 USP14 USP15 USP16 USP20 USP24 USP33 USP34 USP36 USP39 USP4 USP40 USP42 USP47 USP5 USP6NL USP7 USP8 USP9X UTP14A UTP18 UTP20 UTP3 VAMP4 VAMP8 VAPB VASP VAV2 VCAN VCL VDAC1 VDAC2 VIM VIRMA VPS13D VPS26B VPS4A VPS4B VPS50 VPS9D1 VSIR VTN WAC WAPL WASF2 WASHC2A WASHC2C WASL WBP11 WBP4 WDFY3 WDR13 WDR20 WDR24 WDR33 WDR4 WDR44 WDR47 WDR55 WDR70 WDR75 WDR77 WDTC1 WEE1 WIPF1 WIPF2 WIZ WNK1 WRAP53 WRNIP1 WWC2 WWC3 XAF1 XPC XPO4 XRCC1 XRCC6 XRN2 YAP1 YBX1 YEATS2 YJU2B YRDC YTHDC1 YTHDF3 YWHAB YWHAE YWHAG YWHAH YWHAQ YWHAZ YY1 YY1AP1 ZBTB21 ZBTB44 ZBTB47 ZBTB7A ZC2HC1A ZC3H11A ZC3H12C ZC3H13 ZC3H14 ZC3H15 ZC3H18 ZC3H4 ZC3H7A ZC3HAV1 ZC3HC1 ZCCHC17 ZCCHC8 ZDHHC5 ZFC3H1 ZFHX3 ZFP36L1 ZFP36L2 ZFP91 ZFPM1 ZFR ZFYVE16 ZFYVE19 ZFYVE26 ZGPAT ZHX1 ZHX2 ZHX3 ZKSCAN1 ZKSCAN8 ZMYM2 ZMYM4 ZMYND8 ZNF106 ZNF148 ZNF185 ZNF217 ZNF280C ZNF316 ZNF318 ZNF397 ZNF451 ZNF503 ZNF512B ZNF592 ZNF608 ZNF609 ZNF638 ZNF639 ZNF652 ZNF655 ZNF687 ZNF703 ZNF740 ZNF768 ZNF830 ZNHIT3 ZNHIT6 ZNRF1 ZNRF2 ZRANB2 ZRSR2 ZSCAN29 ZSWIM8 ZYX ZZZ3

Column: 41467_2022_30342_MOESM9_ESM.xlsx-p-protein_mut_class_signature-Unnamed_3
Caption: to be significantly positively correlated with the corresponding total protein, as expected (Supplementary Data **6**)  Supplementary Data 6
Genes (46): ACTL6A AKT2 APC ARID1A ARID1B BCL11A BCL6 BRAF BRD7 BRD9 CCNE1 CTNNB1 DPF2 EGFR EHMT2 EP300 ERBB2 ERBB3 EZH2 KDM1A KDM1B KDM4B KDM5A KDM5C KMT2A KMT2B KMT2C KMT2D KMT2E NCOR1 NF1 NF2 NSD1 PBRM1 PTEN RB1 SETD2 SIRT1 SMARCA2 SMARCA4 SMARCC1 SMARCC2 SRCAP TSC1 TSC2 YAP1
